Paper: PMC7176877
Gene lists read by software from the paper's tables and supplementary files (Rummagene). Names were converted to human gene symbols, whatever the organism studied; row order is not kept.

Column: JCMM-24-4452.nxml--Protein
Genes (13): DLX2, CCR1, SIX1, CD86, TLR8, LCP2, KRAS, HOXB5, LILRB2, CSF1R, RBM48, CD163, CCR5
